Source: Rummagene, which extracts columns of genes from supplementary tables. Genes are given as human symbols even where the study used another organism, and not in the table's order.

Genes (31): AIM2, NLRP7, GPX4, CASP1, GSDMB, GSDMD, PYCARD, CASP8, NOD2, IL6, TNF, SCAF11, GSDMA, CASP6, CASP4, CASP5, GSDMC, NOD1, CASP3, PRKACA, IL18, IL1B, CASP9, NLRC4, NLRP1, NLRP2, NLRP3, GSDME, TIRAP, ELANE, PJVK
Column: Table2.XLSX-Sheet1-gene; Table1.XLSX-Sheet1-Pyroptosis-related_gene_list
Caption: Click here for additional data file

Paper: PMC8678488
